Source: Rummagene, which extracts columns of genes from supplementary tables. Genes are given as human symbols even where the study used another organism, and not in the table's order.

Genes (2317): A1CF, A4GNT, AADAT, AARSD1, AASS, ABCA1, ABCA3, ABCA5, ABCB4, ABCB5, ABCB7, ABCC5, ABCF1, ABCG2, ABHD16A, ABHD16B, ABHD8, ABI3, ABRA, ACAA1, ACADL, ACCS, ACKR3, ACLY, ACO1, ACOT11, ACOT2, ACOT4, ACOT7, ACOX2, ACP3, ACP6, ACR, ACSBG1, ACSL1, ACSS2, ACTL7A, ACVR1, ACY1, ACYP1, ACYP2, ADAM15, ADAM17, ADAM22, ADAMTS1, ADAMTS13, ADAMTS3, ADAP2, ADCY3, ADCY6, ADGRB2, ADGRE3, ADGRG3, ADORA2A, ADTRP, AFF3, AGAP4, AGO3, AGO4, AGXT, AHNAK, AHSP, AIF1, AIFM3, AIM2, AJAP1, AK1, AK3, ALDH3A1, ALDH3B1, ALG3, ALKBH1, ALOX12B, ALPK2, ALPP, ALX4, AMBP, AMH, AMPD2, AMPD3, AMT, ANAPC16, ANGPT1, ANGPT4, ANGPTL2, ANGPTL5, ANGPTL6, ANKRA2, ANKRD22, ANKRD45, ANLN, ANO7, ANP32D, ANTKMT, ANXA11, AOC3, AOX1, AP1B1, AP1G2, AP4S1, APBA2, APBA3, APBB1, APC, APC2, APH1B, APOBEC2, APOBEC3G, APOBEC3H, APOC3, APOE, APOL3, APOL6, APOLD1, APPL1, APTX, AQP10, AQP9, ARFGEF2, ARG1, ARHGAP12, ARHGAP24, ARHGAP27, ARHGAP30, ARHGEF16, ARHGEF19, ARHGEF7, ARID3A, ARIH2, ARL13B, ARL14, ARL4A, ARL6IP5, ARMC8, ARMCX1, ARNT2, ARPP21, ARRDC4, ART1, ART5, ARTN, ASB10, ASB14, ASB2, ASIC1, ASIC4, ASRGL1, ATF4, ATM, ATOX1, ATP1A1, ATP2A1, ATP2B2, ATP5PO, ATP6V0B, ATP6V0D2, ATP6V1E2, ATP6V1H, ATP8B1, AUTS2, AVEN, AVP, AVPR1B, AZU1, B3GALNT1, B3GLCT, B3GNT8, B4GALT2, B4GALT6, BAG1, BAG4, BARD1, BATF, BBS1, BCL10, BCL2, BCL2A1, BCL9L, BCR, BDH1, BGN, BICRAL, BIK, BLK, BLMH, BLOC1S2, BLOC1S4, BLVRA, BMPR1B, BMX, BNC1, BNIPL, BOC, BPHL, BPIFA1, BPIFB3, BRAF, BRCA2, BRD4, BRDT, BSN, BST1, BST2, BTG2, BTG3, BTK, BTN2A1, BTN3A3, BTNL8, BTRC, BUB3, BZW2, C10orf95, C11orf24, C12orf57, C19orf12, C19orf18, C1QBP, C1QL1, C1QTNF3, C1QTNF5, C20orf141, C3, C3orf18, C4orf17, C5AR2, C5orf15, C5orf63, C8orf76, CA11, CA12, CA5A, CAB39, CACHD1, CACNA1C, CACNA1D, CACNA1S, CACNA2D1, CACNB1, CACNB4, CACNG1, CACNG5, CAD, CADM1, CADM2, CADM4, CALCA, CALML3, CALML4, CALML5, CAMKK1, CAMKK2, CANX, CAP1, CAPN12, CAPN2, CAPN6, CARD9, CARF, CASKIN2, CASP1, CASP10, CASP6, CASP8, CASP9, CASQ2, CASZ1, CATSPER3, CATSPERT, CAVIN1, CBFA2T3, CBLN1, CBLN2, CBR3, CBX2, CCDC102B, CCDC106, CCDC191, CCDC22, CCDC33, CCDC57, CCDC59, CCDC68, CCDC69, CCDC74B, CCDC78, CCDC80, CCIN, CCL1, CCL19, CCL20, CCL22, CCL3, CCL3L1, CCL4, CCL5, CCL8, CCM2L, CCN5, CCN6, CCNA1, CCND2, CCR6, CCR7, CCR8, CCT8L2, CD160, CD180, CD19, CD1B, CD1C, CD1D, CD22, CD226, CD244, CD247, CD248, CD27, CD300LF, CD300LG, CD302, CD33, CD3D, CD3E, CD3G, CD4, CD40, CD5, CD52, CD53, CD58, CD59, CD7, CD72, CD79A, CD79B, CD82, CD86, CD9, CD96, CDC23, CDC42EP5, CDCA7L, CDCP1, CDCP2, CDH11, CDH13, CDH2, CDH3, CDH5, CDK2, CDKN1A, CDKN1C, CDKN2B, CDV3, CEACAM1, CEACAM3, CEACAM6, CEACAM7, CEACAM8, CEBPE, CEL, CELA2A, CELA3A, CEMIP2, CENATAC, CES1, CES5A, CFAP206, CFAP410, CFAP91, CFHR2, CFI, CFLAR, CGN, CGNL1, CGREF1, CHAF1B, CHCHD1, CHD2, CHD5, CHDH, CHEK2, CHFR, CHID1, CHML, CHMP7, CHRDL1, CHRM2, CHRNA3, CHRNA5, CHRNA9, CHRNB1, CHRNE, CHST15, CHST3, CIAPIN1, CIDEA, CIDEB, CIDEC, CIMAP1C, CIRBP, CITED2, CIZ1, CKM, CKMT2, CLCA1, CLCC1, CLCN6, CLDN15, CLDN16, CLEC11A, CLEC14A, CLEC2A, CLEC2D, CLEC3B, CLEC4A, CLEC4D, CLEC4G, CLEC4M, CLEC5A, CLEC9A, CLIC1, CLIC6, CLMP, CLPS, CLSTN1, CLXN, CMAS, CMKLR1, CMTM2, CMTM3, CMTM6, CMTM8, CNGA3, CNGB1, CNN3, CNNM4, CNOT3, CNTNAP2, COA7, COG4, COG5, COG8, COL14A1, COL16A1, COL1A1, COL4A2, COL5A1, COL5A3, COL8A2, COLGALT2, COMMD4, COMMD9, COPS7B, COQ6, COQ7, CORO2B, CORO7, COX4I2, CPA1, CPB1, CPD, CPM, CPNE5, CPZ, CR1, CR2, CRAMP1, CREB5, CREBL2, CREBZF, CREG2, CRHBP, CRIM1, CRISPLD1, CRP, CRTC2, CRYBA1, CRYBB1, CRYGA, CRYGB, CRYGN, CSF2, CSF3, CSF3R, CSGALNACT1, CSMD1, CSNK1E, CSRNP1, CSRP2, CST7, CSTA, CSTPP1, CTAGE1, CTDSP1, CTIF, CTNNA3, CTNND1, CTSA, CTSB, CTSG, CTSH, CTSZ, CWC27, CX3CL1, CX3CR1, CXCL17, CXCL3, CXCL6, CXCR2, CXCR3, CXCR5, CXCR6, CYB561D1, CYB5B, CYBC1, CYFIP1, CYGB, CYP11A1, CYP1A2, CYP26B1, CYP27B1, CYP2D6, CYP3A4, CYP3A5, CYP4F3, CYP7B1, CYYR1, DAB2IP, DAND5, DAPK1, DAPK3, DCAF4L2, DCANP1, DCBLD2, DCC, DCD, DCHS2, DCTN2, DCUN1D1, DCUN1D3, DCUN1D4, DCX, DDAH2, DDR1, DDRGK1, DDX27, DDX28, DDX56, DDX6, DEDD2, DEFA1, DEFB1, DEGS1, DEK, DENND2D, DEPP1, DGKA, DHCR7, DHODH, DHX32, DHX36, DICER1, DIPK2B, DIRAS3, DKK2, DLL1, DLX1, DLX3, DNAH3, DNAI1, DNAJB1, DNAJB11, DNAJC11, DNAJC5B, DNAJC6, DNM2, DNTT, DOCK2, DOK2, DOK3, DPEP2, DPF1, DPT, DRC4, DSC1, DSC2, DSC3, DSE, DST, DUS4L, DUSP15, DUSP23, DUSP5, DYNLT5, DYRK2, DYRK4, EBAG9, ECHDC3, ECHS1, ECI2, ECRG4, EDAR, EDC3, EDDM3B, EDN1, EDNRB, EFCC1, EFHD1, EFHD2, EGFL7, EHD3, EHMT2, EID2, EIF2S3, ELANE, ELF4, ELK3, ELMO2, ELMOD2, ELN, ELOA, ELOF1, ELOVL3, ELOVL5, ELP5, ELP6, EMCN, EMILIN1, EML4, ENG, ENKD1, ENOX1, ENOX2, ENSA, ENTHD1, ENTPD1, ENTPD8, EOGT, EPB41, EPB41L1, EPB41L2, EPB42, EPG5, EPHA2, EPHA8, EPHX1, EPHX4, EPN3, EPOR, EPPIN, EPS8L3, EPX, ERAL1, ERAP2, ERBB3, ERO1A, ESPNL, ESX1, ETV7, EVA1C, EVI2A, EVI5, EVI5L, EVL, EVPL, EXOSC4, EXPH5, EXTL1, EXTL2, EXTL3, EZH1, F12, F2RL2, F2RL3, F3, FABP3, FABP6, FADS2, FAF1, FAH, FAIM, FAM107B, FAM110A, FAM120AOS, FAM13A, FAM13B, FAM163A, FAM186B, FAM216A, FAM3B, FAM3D, FAN1, FANCE, FASLG, FAXDC2, FBL, FBLIM1, FBLN5, FBN2, FBRS, FBXL13, FBXL2, FBXL22, FBXO16, FBXO17, FBXO22, FBXO28, FBXO44, FBXO8, FBXW12, FCGR1A, FCGR2A, FCGR3A, FCGR3B, FCGRT, FCN1, FCN2, FCRL3, FERMT3, FES, FFAR2, FFAR3, FGD2, FGD4, FGF11, FGF17, FGF19, FGF21, FGF23, FGF6, FHIT, FHL5, FKBP8, FLI1, FLRT1, FLT1, FLT4, FMR1NB, FN1, FN3K, FNDC3B, FNDC7, FOLR1, FOLR3, FOSL1, FOXA1, FOXD2, FOXI1, FOXJ1, FOXM1, FOXN1, FOXS1, FRMD5, FUT3, FUT7, FXR1, FXYD1, FXYD2, FXYD7, FYB1, FZD10, FZD8, G3BP1, G6PC3, GABARAP, GABRA3, GABRG3, GABRR1, GADD45GIP1, GADL1, GAL3ST3, GAL3ST4, GALC, GALNT4, GALNT5, GALT, GAMT, GARNL3, GARRE1, GAS2L3, GAS6, GATA4, GATA5, GATAD2B, GATM, GBGT1, GBP1, GBP4, GBP6, GCFC2, GCNT3, GDPD3, GET1, GFI1, GFI1B, GFRA4, GGA3, GGT1, GGT6, GHDC, GHRH, GIMAP2, GIMAP4, GIMAP5, GIPC2, GJB5, GJB6, GJC1, GK2, GLI1, GLRA1, GLRX2, GLRX3, GLT1D1, GLYCTK, GMFG, GNA15, GNAS, GNAZ, GNB3, GNB4, GNG5, GNG7, GNGT2, GNLY, GNMT, GNPDA1, GP1BA, GP5, GPA33, GPATCH3, GPC6, GPHA2, GPHRA, GPLD1, GPM6A, GPR156, GPR15LG, GPR160, GPR162, GPR171, GPR174, GPR18, GPR183, GPR21, GPR25, GPR39, GPR55, GPR61, GPR83, GPR84, GPRC5A, GPRC5C, GPRC5D, GPX2, GPX3, GRB10, GRB7, GRIA3, GRIK1, GRK6, GRM7, GRN, GSDME, GSG1, GSS, GSTK1, GSTM2, GSTO2, GSTP1, GSX1, GTF2A2, GTF3C5, GUCA2B, GULP1, GYPC, GZMB, GZMM, H1-0, H1-5, H1-6, H2AC12, H2AC15, H2AC17, H2AC20, H2BC12L, H2BC21, H2BC5, H3C11, H3C4, H4C3, H4C7, HABP2, HACL1, HAND1, HAUS1, HBA2, HBEGF, HCAR1, HCAR2, HCAR3, HCFC2, HCRTR2, HDAC1, HDAC10, HDAC3, HDAC7, HDAC9, HEBP1, HENMT1, HEXIM2, HEYL, HGF, HGFAC, HHEX, HHIP, HIF1A, HIF1AN, HIGD1B, HINT1, HINT3, HIPK2, HIPK3, HIVEP2, HJV, HK2, HLA-A, HLA-DRA, HMBOX1, HMCES, HMGA2, HMOX1, HMOX2, HNRNPA0, HOXA9, HOXB13, HOXB2, HOXB3, HOXB5, HOXC5, HP, HPN, HPR, HPS4, HPSE2, HRAS, HS1BP3, HSD17B13, HSF4, HSP90AB1, HSPB2, HSPB6, HSPBP1, HTATSF1, HTR3A, HTRA2, HTRA4, HYAL2, IARS2, ICA1, ICAM2, ICAM4, ICAM5, ICOS, ID4, IDH2, IER2, IFFO1, IFITM3, IFNA1, IFNA17, IFNA21, IFNG, IFNGR2, IFNL1, IFNL3, IFNLR1, IGF1, IGF1R, IGFBP3, IGFBP5, IGFBP7, IGLL1, IGSF9, IKBIP, IKBKE, IKZF1, IL10RA, IL12RB2, IL17RA, IL17RC, IL19, IL1B, IL1R2, IL1RN, IL2, IL20, IL20RB, IL21R, IL23A, IL24, IL25, IL26, IL27, IL2RB, IL2RG, IL32, IL33, IL36G, IL4, IL5RA, IL6, IL9, IMPACT, INAVA, INF2, INHBC, INHBE, INMT, INO80C, INPP5B, INPP5D, INPP5E, INPP5J, INS, INSL5, INSR, INTS11, INTS14, IPCEF1, IQCF1, IQGAP3, IQSEC1, IRAK1, IRAK3, IRAK4, IRF5, IRF7, IRF8, IRX2, IRX3, ISL2, ISYNA1, ITFG2, ITGA6, ITGAL, ITGAM, ITGAX, ITGB1BP1, ITGB1BP2, ITGB2, ITGB7, ITPA, ITPKA, ITPR2, ITPRID2, ITPRIP, JADE2, JAML, JARID2, JPH4, JPT2, JUP, KANK2, KAT2A, KAT8, KAZALD1, KCNA2, KCNC4, KCNE1, KCNE3, KCNG3, KCNJ15, KCNJ2, KCNJ4, KCNK16, KCNK4, KCNK7, KCNN3, KCNN4, KCNQ1, KCNQ2, KCNQ4, KCNS1, KCNS3, KCNT2, KCTD3, KDELR2, KDM4B, KDSR, KEAP1, KHDRBS2, KIAA0232, KIAA0319L, KIAA0513, KIF20B, KIF24, KIF25, KIF4A, KIF6, KISS1, KISS1R, KITLG, KLC1, KLC4, KLF1, KLF2, KLHDC8B, KLHL40, KLHL5, KLK10, KLRD1, KMT5A, KPNA1, KRIT1, KRT13, KRT16, KRT17, KRT32, KRT6C, KRT72, KRT82, KRT86, KRTAP13-2, KRTAP15-1, KRTAP17-1, KRTDAP, KSR1, LAIR1, LAIR2, LALBA, LAMA1, LAMA4, LAMB2, LAP3, LAPTM5, LARGE1, LAX1, LBP, LCA5L, LCE4A, LCK, LCN2, LCN6, LDB1, LDLR, LEF1, LETM2, LGALS3BP, LGALS4, LGALSL, LGR5, LHFPL2, LHX4, LHX5, LIF, LILRA1, LILRB1, LILRB2, LIM2, LIMD2, LIME1, LIMK1, LIN7B, LIN9, LMAN2, LMLN, LMNB2, LMO2, LNPEP, LNX2, LOXL1, LOXL3, LPAR2, LPAR5, LPCAT2, LPIN2, LPO, LPXN, LRAT, LRATD2, LRG1, LRIT1, LRP12, LRP3, LRR1, LRRC46, LRRC51, LRRC74A, LRRC75A, LRRFIP1, LRRIQ3, LRRTM1, LRSAM1, LSP1, LST1, LTA, LTB4R, LTBP3, LTBR, LTC4S, LTF, LUC7L3, LXN, LY6D, LY6G6C, LY6K, LY86, LY9, LYL1, LYN, LYPD2, LYST, LYZ, MAB21L3, MACROD2, MACROH2A1, MAG, MAGEA11, MAGEB18, MAGEC2, MAGEE1, MAGEF1, MAGI2, MALL, MAN1C1, MAN2A2, MANSC1, MAP3K20, MAP3K6, MAPK1, MAPK13, MAPK7, MAPK8IP1, MAPRE3, MARCHF1, MARCHF10, MARCO, MARVELD1, MAS1L, MAT1A, MAX, MBTPS1, MCAM, MCF2L, ME1, ME3, MEA1, MECOM, MED1, MED13L, MED17, MEGF11, MEPE, MERTK, MEST, MFAP4, MFAP5, MFSD1, MGMT, MGST1, MICAL1, MINDY1, MIP, MIPEP, MIPOL1, MKNK2, MKRN1, MMAA, MMD, MMP11, MMP13, MMP14, MMP19, MMP2, MMP7, MMP9, MNDA, MOCS2, MORF4L2, MORN4, MPG, MPHOSPH9, MPL, MPO, MPP3, MPP7, MPPED2, MPRIP, MPZL2, MR1, MRC2, MRGPRF, MRGPRX3, MRPL42, MRPL48, MRPL51, MRPS23, MRTFA, MRTO4, MS4A1, MS4A12, MS4A3, MS4A6A, MSI1, MST1, MSTO1, MSX1, MT4, MTARC1, MTARC2, MTCL2, MTDH, MTF1, MUS81, MXI1, MYBL1, MYBPH, MYC, MYCBP2, MYCN, MYD88, MYF6, MYH6, MYL11, MYL2, MYL4, MYL9, MYLK2, MYO1F, MYOZ3, NACC2, NAGA, NAIP, NAPB, NAPSA, NAV1, NCAM2, NCF1, NCF2, NCF4, NCKIPSD, NCOA2, NCOA4, NCOR2, NCR1, NDRG2, NDST2, NDUFA5, NDUFAF2, NDUFAF6, NDUFS2, NECAB3, NECTIN2, NECTIN4, NEIL3, NEK3, NEK6, NELFE, NES, NF1, NFATC1, NFATC3, NFE2, NFKBIA, NFKBIE, NFKBIZ, NFYC, NGF, NINJ1, NINJ2, NIPSNAP3B, NKG7, NKX2-1, NKX2-2, NKX3-1, NLGN3, NLRP12, NLRP14, NLRP3, NMB, NMI, NMRK2, NNMT, NOD2, NOL3, NOS2, NOS3, NOTCH4, NPAS2, NPC1L1, NPHP3, NPR2, NPR3, NR1H3, NR1I2, NR1I3, NR2F6, NR4A1, NR5A1, NR6A1, NRBP1, NREP, NRN1, NSD1, NSMCE1, NSRP1, NSUN4, NT5DC3, NTF4, NTRK1, NUAK1, NUDT14, NUDT15, NUDT4, NUFIP1, NUP210, NUP43, NUP93, NXNL1, OCLN, OFD1, OLFML2A, OPRL1, OR10J1, OR12D3, OR1E1, OR1G1, OR2C3, OR7A5, ORAI2, ORC3, OSBPL5, OSCAR, OSCP1, OXT, OXTR, P2RX1, P2RY10, P2RY11, P2RY13, P2RY2, P4HA2, PABPC1, PADI2, PADI3, PADI4, PAG1, PAGE2, PALMD, PANX1, PAPPA, PAQR4, PAQR7, PARD6A, PARM1, PARP8, PARVA, PARVG, PATE2, PATJ, PAX6, PC, PCBP3, PCDH1, PCDH12, PCDHB12, PCGF5, PCNP, PCNX2, PDCD1, PDCD5, PDE10A, PDE1C, PDE3B, PDE4DIP, PDE6B, PDE6C, PDGFD, PDHA1, PDIA6, PDIK1L, PDPK1, PDX1, PDXK, PDZD2, PEAK3, PEBP1, PECAM1, PEPD, PER1, PGAM5, PGC, PGK2, PGLYRP1, PGLYRP2, PGRMC2, PHF6, PHKG1, PI4KA, PI4KB, PICALM, PIGH, PILRA, PIP4P2, PITPNA, PITPNM2, PKD2L1, PKP2, PKP3, PLA2G15, PLA2G1B, PLA2G2D, PLA2G2F, PLA2G6, PLAAT3, PLAAT5, PLAT, PLCB2, PLCG2, PLD3, PLEK, PLEKHA5, PLEKHA6, PLEKHG6, PLEKHS1, PLOD3, PLPP3, PLTP, PLXDC1, PLXDC2, PMEPA1, PNLIPRP2, PNOC, PNPLA2, PODN, POGK, POGLUT1, POLB, POLR1B, POLR2G, POLR2J2, POLR2K, POLR2L, POMP, PON1, POR, POU2F2, POU3F2, PPARD, PPBP, PPFIBP1, PPIP5K1, PPL, PPM1A, PPM1F, PPM1M, PPME1, PPP1R13L, PPP1R14D, PPP1R16B, PPP1R3B, PPP1R9A, PPP2R1B, PPP6C, PPT2, PPY, PRB4, PRDM1, PRDM2, PRDM7, PREX1, PREX2, PRF1, PRG2, PRICKLE1, PRICKLE3, PRKACA, PRKAR1A, PRKCB, PRKG2, PROCR, PROM2, PRPF3, PRR15L, PRR3, PRR5, PRRG1, PRRG4, PRRT2, PRSS23, PRTFDC1, PRTN3, PRX, PSD, PSD3, PSEN2, PSMB6, PSMB9, PSMC5, PSME1, PSTK, PSTPIP1, PTAFR, PTCRA, PTEN, PTGDR, PTGDS, PTGER1, PTGER2, PTGER3, PTGS2, PTK7, PTOV1, PTPA, PTPN14, PTPN18, PTPN2, PTPN6, PTPN7, PTPRCAP, PTPRE, PTPRJ, PTPRS, PTPRT, PUM3, PYCARD, PYGL, PYGO1, PYROXD2, QSOX1, RAB11FIP4, RAB32, RAB34, RAB36, RAB3C, RAB3D, RABL2A, RABL3, RACGAP1, RAD18, RAD23B, RAD51C, RAD9B, RAET1E, RAG1, RAI1, RALGDS, RALGPS2, RALY, RAMP1, RARA, RARB, RASA3, RASGRP2, RASGRP3, RASL10A, RASL10B, RASSF2, RASSF5, RBFOX2, RBM18, RBM34, RBM8A, RBMS3, RBP1, RBP3, RBP4, RBP7, RBPJ, RCBTB2, RCC1L, RD3, RDH5, RECQL5, REEP5, REG3A, RETN, RFPL3, RGL4, RGPD5, RGS14, RGS17, RGS20, RGS3, RHBDD1, RHCG, RHO, RIMKLA, RIMS2, RIMS3, RIPK3, RIPOR1, RIPOR2, RNASE2, RNASE3, RNASE8, RND3, RNF115, RNF135, RNF146, RNF186, RNF207, RNF25, RNF39, RNF41, RNF8, ROBO4, ROCK1, ROPN1L, RORC, RP2, RPH3A, RPL13A, RPL34, RPL35A, RPL36AL, RPL39L, RPL3L, RPL7, RPL7L1, RPP25, RPS24, RPS27, RPS3A, RPS4X, RPS6KA1, RPTOR, RRAD, RRAS2, RRBP1, RRM2, RSPH1, RSPH3, RSPH6A, RSPH9, RTL3, RUNX1, RUNX3, RWDD2A, S100A12, S100A13, S100A16, S100A3, S100A5, S100A7, S100A8, S100A9, S100P, S1PR3, SAA1, SAA2, SACK1F, SAFB2, SAMD4A, SAMHD1, SANBR, SAP130, SAP18, SARNP, SART1, SASH3, SBF1, SCARA3, SCARA5, SCARF1, SCARF2, SCG5, SCGB2A1, SCML2, SCNN1A, SCNN1D, SCRN2, SEC14L3, SEC22A, SEC22C, SEC24B, SELENOP, SELL, SELP, SEMA3B, SEMA4G, SEMA5A, SEPTIN4, SEPTIN6, SEPTIN9, SERHL2, SERPINA1, SERPINA4, SERPINB1, SERPINB12, SERPINB3, SERPINB5, SERPINF1, SESN2, SET, SETD2, SF3B1, SF3B3, SFRP1, SFRP2, SFRP4, SFRP5, SFTPD, SGK2, SGTB, SH2D1B, SH2D3A, SH2D3C, SH3BGRL3, SH3BP1, SH3BP5, SH3GL3, SH3RF2, SH3TC1, SH3TC2, SHC3, SHOC1, SIAH2, SIGLEC10, SIGLEC9, SIN3A, SIRPA, SIRT4, SIRT5, SIT1, SIX2, SKAP1, SLA, SLA2, SLAMF1, SLAMF7, SLAMF8, SLC11A1, SLC11A2, SLC12A5, SLC13A3, SLC13A5, SLC15A2, SLC15A3, SLC16A14, SLC16A5, SLC16A6, SLC16A7, SLC17A4, SLC18A1, SLC19A1, SLC22A12, SLC22A13, SLC22A8, SLC23A1, SLC24A3, SLC24A5, SLC25A10, SLC25A15, SLC25A19, SLC25A21, SLC25A32, SLC25A47, SLC26A7, SLC26A8, SLC27A6, SLC29A2, SLC2A10, SLC2A11, SLC2A14, SLC2A5, SLC30A4, SLC34A3, SLC35A2, SLC35A3, SLC35B1, SLC35D2, SLC35D4, SLC35G2, SLC37A1, SLC38A6, SLC39A5, SLC43A3, SLC45A1, SLC49A3, SLC49A4, SLC5A5, SLC5A7, SLC67A1, SLC6A12, SLC6A2, SLC75A1, SLC7A6OS, SLC9D1, SLCO1C1, SLCO2B1, SLCO3A1, SLCO4A1, SLIT2, SLPI, SMAD2, SMAD6, SMARCA2, SMN1, SMO, SMOX, SMPD2, SMPDL3A, SNAP23, SNRPN, SNURF, SNX33, SNX4, SNX9, SOAT1, SOAT2, SOCS1, SOCS2, SOD3, SOFU1, SORBS3, SORT1, SOX11, SOX18, SOX21, SP100, SP140, SP2, SP4, SPACA3, SPAG11B, SPAG16, SPAG4, SPANXD, SPATA18, SPATA21, SPATA46, SPATC1, SPEF1, SPI1, SPIB, SPINK1, SPINK2, SPINT1, SPINT2, SPMIP8, SPOCK1, SPOCK2, SPPL2A, SPR, SPRR1B, SPRR2D, SPRR3, SPRYD3, SPTBN1, SPTBN2, SPTSSB, SRC, SRD5A1, SREBF1, SRGAP1, SRRM2, SRSF2, SRSF6, SSH3, SSUH2, SSX1, ST14, ST3GAL4, ST6GAL2, ST6GALNAC1, ST6GALNAC3, ST8SIA2, STAB1, STAM2, STAP1, STAT5A, STAT6, STBD1, STEAP2, STEAP4, STK24, STK31, STK32B, STN1, STOML3, STON1, STRA6, STRN3, STUB1, STX10, STX12, STX16, STX2, SULT1B1, SULT1C2, SUMO3, SUN1, SUOX, SUPT20H, SUPT3H, SUPT5H, SV2B, SYDE1, SYF2, SYK, SYN3, SYNC, SYNE2, SYNGR1, SYT2, TACC1, TACC2, TADA3, TAF1D, TAF4, TAGLN3, TAL1, TAMALIN, TARS2, TAS1R2, TASL, TBATA, TBC1D1, TBC1D3, TBC1D3C, TCEANC2, TCF4, TCN1, TDRD7, TECTB, TEPSIN, TERT, TEX101, TEX264, TFAP2E, TFDP1, TFF3, TFPI2, TFR2, TGFBR1, TGFBR3, TGIF2, TGM1, THAP10, THOC6, THRB, THY1, TIA1, TIAM1, TIGD5, TIGIT, TIPARP, TLCD3A, TLR2, TLR8, TLR9, TLX2, TM4SF1, TM4SF19, TM4SF4, TM7SF2, TM7SF3, TM9SF4, TMC4, TMC6, TMED3, TMEFF1, TMEM126B, TMEM147, TMEM171, TMEM184B, TMEM25, TMEM38B, TMEM44, TMEM51, TMEM59, TMEM79, TMEM88, TMEM94, TMOD1, TMSB4X, TNF, TNFAIP8, TNFRSF10D, TNFRSF13B, TNFRSF17, TNFRSF19, TNFRSF4, TNFRSF9, TNFSF12, TNFSF12-TNFSF13, TNFSF14, TNIP2, TNIP3, TNK1, TNNC2, TNNI2, TNS2, TOP1, TOX2, TP53I3, TPBG, TPM3, TPO, TPP1, TPPP3, TPTE, TRA2A, TRAF1, TRAF5, TRAK1, TRAPPC12, TRAPPC3, TREM1, TREM2, TREML1, TREML2, TRHR, TRIB3, TRIM14, TRIM16, TRIM28, TRIM29, TRIM3, TRIM31, TRIM41, TRIM49, TRIM54, TRIM69, TRIOBP, TRIP13, TRIP6, TRMT1, TRPA1, TRPC1, TRPC4AP, TRPM2, TRPM6, TRPV3, TRPV5, TRPV6, TSC1, TSG101, TSGA13, TSHR, TSPAN16, TSPAN18, TSSK1B, TSSK2, TSSK3, TSSK4, TTC16, TUBA1A, TUBB3, TUBGCP6, TUSC2, TWF2, TWIST1, TXK, TXNDC2, TXNL4A, TXNRD1, TYROBP, U2AF1, UAP1L1, UBA7, UBASH3A, UBD, UBE2J1, UBE2K, UBE3C, UBN1, UBQLN3, UBR1, UBTD1, UBXN10, UCN2, UCP3, UGDH, UGGT2, UGT1A6, UGT1A9, UGT2B4, UGT3A1, UGT8, UNC13B, UNC13D, UNC5A, UNC5B, UNC5C, UNC93A, UNKL, UPF3A, UROC1, USB1, USP16, USP32, USP44, USP6, USPL1, UTF1, UVRAG, VAMP1, VASN, VAV1, VCX, VCY, VDAC1, VDAC3, VEGFA, VPREB1, VPREB3, VPS52, VRTN, VSTM1, VSTM4, VTCN1, VTN, VWA1, VWC2, VWF, WAS, WASF2, WBP1L, WDFY2, WDFY3, WDR5B, WDR90, WDSUB1, WFDC10A, WFDC10B, WFDC13, WFDC3, WIPF1, WNK3, WNT2, WNT3A, WNT7B, WNT8A, WSB2, WT1, XAF1, XBP1, XCL1, XDH, XPNPEP1, XRCC5, XYLB, YPEL1, YTHDF1, YWHAG, YWHAQ, ZBED2, ZBED4, ZBTB18, ZBTB2, ZBTB32, ZBTB46, ZBTB6, ZBTB7A, ZBTB7B, ZC3H7A, ZC3HAV1, ZDHHC1, ZDHHC5, ZEB2, ZFAND2B, ZFHX3, ZFP36, ZFTRAF1, ZFYVE19, ZFYVE9, ZMIZ1, ZMYM4, ZMYND8, ZNF117, ZNF140, ZNF160, ZNF165, ZNF213, ZNF214, ZNF22, ZNF267, ZNF281, ZNF326, ZNF354C, ZNF37A, ZNF385A, ZNF395, ZNF414, ZNF438, ZNF454, ZNF512, ZNF530, ZNF536, ZNF546, ZNF551, ZNF574, ZNF580, ZNF583, ZNF610, ZNF641, ZNF644, ZNF649, ZNF660, ZNF662, ZNF667, ZNF691, ZNF70, ZNF710, ZNF804A, ZNFX1, ZNG1B, ZNHIT6, ZP2, ZPBP2, ZSCAN1, ZSCAN29
Column: cancers-13-00108-s001.xlsx-Table_S1_EWAS_DMPs-Gene
Caption: Click here for additional data file

Genes (64): ABHD16B, AIF1, AIM2, ALDH3B1, ARID3A, ATP6V1E2, C19orf18, CBFA2T3, CCIN, CD3D, CEACAM6, CLEC4A, CMTM8, CRYBB1, CTSZ, EGFL7, FASLG, FCGRT, FOLR3, FUT3, FYB1, GBP6, GFI1, GLYCTK, GSTP1, HDAC10, HDAC3, HTRA4, IFNGR2, IL17RA, IL19, IL27, IRF7, KCNE1, LGALS4, LTBR, LTC4S, MARCHF1, MARVELD1, MPG, NDRG2, NDUFS2, NFE2, P2RY2, PADI4, PAG1, PNPLA2, PTPRJ, RPTOR, SEPTIN9, SERPINF1, SH3TC2, SLC37A1, SLC43A3, SLC67A1, SOCS2, SPAG4, STAB1, STK24, SYDE1, TMEM44, TNNI2, TXK, VWF
Column: cancers-13-00108-s001.xlsx-Table_S2_EWAS_Replicated_Genes-Gene
Caption: Click here for additional data file

Paper: PMC7795210
